Gene lists read by software from the paper's tables and supplementary files (Rummagene). Names were converted to human gene symbols, whatever the organism studied; row order is not kept.

Genes (691): HDLBP, TDRD3, DHX9, LDHB, SACK1D, PURB, THOC2, ZC3H7A, EIF4A3, RPS26, RBM27, AP2B1, XRN2, RPL3, EIF2S2, LACTB, MYBBP1A, KRT33A, RPL11, PSMD11, TFAM, RPL31, CSDE1, MRTO4, PRKDC, TRIP4, TALDO1, SND1, EIF2AK2, SRSF10, PTBP1, EIF3E, AIMP2, LDHA, RPLP1, PACSIN3, PNPLA6, HNRNPA3, SSB, MYO1B, EPB41L5, KRT36, RFC5, GRSF1, BRI3BP, LSM12, UBTF, MAGOHB, SYNCRIP, DBT, RPL23, CTTN, NCBP2, EZR, RPS27, EFTUD2, CHTOP, RPL35A, C11orf98, YBX1, ZCCHC3, HSPA5, PRDX4, ZNF326, AIMP1, RFC3, SPATS2L, HMGA1, PRDX1, PAICS, SECISBP2, RBM28, GSTP1, SLC25A1, C4A, ASCC3, EIF3H, KNOP1, SRSF3, RPL26L1, EIF3D, RPS12, CENPV, PEG10, HNRNPF, EIF2S1, PCYT2, ALYREF, MOV10, EIF3K, CACYBP, RPL12, ATXN2L, PSMC1, KRT34, WDR5, HSPB1, PFKP, NOP58, PCMT1, SNRNP40, NIFK, DDX6, RBM4B, PNO1, KHSRP, CALD1, CIBAR1, DDX41, PLEC, IGLL1, RACK1, MAP7, S100A8, NKAP, KRT18, EIF4G3, TPM1, ZC3H18, MDH2, YTHDC1, YWHAQ, NOP16, H1-5, PSMC2, YTHDF2, KPRP, NGDN, HKDC1, EIF3I, EEF1G, DHX57, RPL36AL, RPS27A, AGO3, BUB3, H2AC20, ELOB, HNRNPK, LUC7L3, CPSF7, TBL3, PKP3, RALY, SAFB, THOC5, FXR2, TKT, SRP14, LTV1, RPLP0, UBAP2L, TSR1, PSMA2, EIF3L, RPS29, HNRNPM, KIF2C, RPL22, HDAC1, EMD, RPS19BP1, PURA, LRRC59, ZNF598, POP7, ATP5F1A, CLIC1, PRPF19, HNRNPR, PARP2, U2AF1, PDIA6, TMPO, DNAJC21, PPIA, ZC3H8, WBP11, FAU, MTREX, MARK3, H4C1, RPS15, PSMB3, RFC4, SLC25A3, SRSF11, TAF15, POLDIP3, LARP1, NSUN5, SNW1, SAP18, RC3H1, HRNR, DARS1, EIF3A, RPL38, PABPN1, EEF2, ERH, FMR1, BYSL, RPL23A, RRP1, HNRNPA2B1, KRT10, SART3, CDC5L, UPF3B, KRT16, YTHDC2, WDR3, NONO, RPS23, RPL27, DDX50, PARP1, ADAR, RRP1B, ILF3, POP1, EIF4A1, PRRC2C, EIF4E, BRIX1, CNBP, PSMD7, PSMA3, EPRS1, UTP18, EIF4G1, NSUN2, CENATAC, TFB1M, SRSF7, RBM39, TUBB4B, TSLIG3A, RPL39, DSP, SURF6, RPS25, REXO4, RBMX, XRN1, PSMB2, SLC39A7, AURKB, SSBP1, CCT4, IGF2BP1, ATXN10, ZNF622, SNX9, SUPT16H, PWP2, RPS10, HNRNPAB, NIP7, PSMA5, H1-2, PSMD1, G3BP2, PKM, H3C13, DDX18, SLC25A6, KRT85, RFC2, PANK1, EIF3CL, CLTC, EFHD2, DDX10, PRPF40A, KRT82, ATAD3A, DDX5, PDIA3, MYL6, RPL18A, RPL8, RPS3A, PAIP1, HSP90AB1, PTBP3, RBM25, DZIP1L, RPL13A, ZFR, PSMG2, ATXN2, NME2, LUC7L2, PRRC2A, ACIN1, EIF1AX, KRT14, PPAN, HNRNPA0, ALB, CCT8, RPL29, PRKRA, ACTBL2, ABCF2, LIMA1, DHX36, SF3A1, JUP, PNN, UPF1, XRCC5, PSMB7, POLR1E, HNRNPD, SRPK2, PSMA4, DDX21, ARGLU1, NCBP1, PRDX6, TUBA4A, TUFM, MCRIP2, PSMD13, BCLAF1, ZC3H11A, DDX47, THOC1, NOL6, NUCLEOLIN, PSMB4, C8orf33, EIF2S3, ALDOA, RPL21, SRRM2, PSMB8, SF3B2, EIF5B, ARHGDIA, MYO1E, KRT6A, KHDRBS1, HSPA1B, HMGB1, CCT2, GAPDH, HNRNPC, RDX, RARS1, WDR36, SFPQ, H2BC18, FXR1, PSMB5, RPL5, AP2A1, RPL10A, H2BC21, STAU2, HNRNPUL1, BCKDHA, USP36, KRT5, NOLC1, RPS6, IMPA2, RPL27A, EIF3G, H1-3, DDX3X, SEC16A, IGF2BP3, PWP1, ELAVL1, RPS7, RPL36, MYO1C, CTNND1, NKRF, ENO1, THRAP3, TFB2M, RPL6, QARS1, PABPC1, RPL10, RPL37A, HSPA9, MRPS34, DROSHA, SMG6, HNRNPL, MYH9, HNRNPDL, RBMS1, PSMA7, TOE1, SRRM1, LMNB1, MARS1, RPL18, MSN, ACSL4, USP10, PUM1, DDX54, P4HB, PRC1, PSMD2, MRPS22, ZC3H14, RBM14, TARBP2, PSIP1, DHX30, RPL14, GNL3, YWHAZ, CT45A6, IGF2BP2, KRR1, DR1, FAM120A, DDX17, GRWD1, HNRNPH1, NOB1, KPNA6, TMEM70, TJP2, SERBP1, KRT9, RPL35, RECQL, EIF5A2, CASC3, SRSF2, RPL32, DHX15, ACTA1, DYNLL1, PSMD3, MKI67, HSP90AA1, TRIM56, NUDT21, RANBP2, MTPAP, RPS2, RTCB, NHP2, DCD, FBL, PDAP1, PSME3, PSMB9, APOBEC3C, RPLP2, ASS1, KRT2, ILF2, ESRP2, SRRT, PGAM5, ELOA, CORO1C, STRAP, ABCF1, KIF2A, KRT35, NOP2, SBSN, SPOUT1, GPATCH4, SRSF6, CCAR1, KIF23, EEF1A1, RPL15, PSMB10, SRSF1, PSMC5, LYAR, SF1, RPS20, KRT1, PFN1, DRAP1, SRSF4, RRP15, PSME4, PLRG1, NAP1L1, KARS1, HLTF, PA2G4, PSMD8, RPS5, DDX27, PSMD4, SUGP2, PSMG1, LARP4, RPL9, FLNA, ZC3H4, DDX1, RBMS2, CCDC59, CTR9, MATR3, MAP4, UPF2, RPS19, RCC2, TNRC6A, RPL24, RPSA, RPL17, KIF1C, TRA2A, RPL7A, VIPAS39, SRBD1, HNRNPH2, RPL26, PSMA1, FUBP3, RPS24, HNRNPA1, DKC1, VCL, STAU1, FTSJ3, RPL28, DDX24, IGHMBP2, RPS28, PSMD14, RPL4, RPS11, NUFIP2, CFL1, LMNA, HNRNPH3, RPS18, UBA1, TRIM25, ZNF43, MYO18A, ANXA2, ZC3HAV1, YTHDF1, KPNA2, AGO2, KRT7, TOP2A, LARP4B, PCBP2, RNPS1, PATZ1, RPL19, GTPBP4, AP2M1, PSMB6, RACGAP1, KIF14, TCOF1, DIMT1, RBM33, G3BP1, RAN, KRT8, CPSF6, VPS33B, XRCC6, TOP3B, CBY1, CMSS1, SNRNP200, WDR74, RPS9, PRRC2B, SRSF5, H1-4, PSMC4, SPATS2, PSMB1, CMAS, NFX1, SF3B3, ASCC2, NOP56, LSM14A, EIF3F, H1-10, MRM3, GNL2, PES1, PSMC6, TUBA1A, GLYR1, FUS, MRPL11, ARPC4, RPL34, MBNL1, ZC3H15, RRBP1, RRP12, HNRNPUL2, EIF3M, RPS4X, PABPC4, RPL7, PRPF8, SLC25A5, RTRAF, CAPZB, CAPRIN1, RNMT, RSL1D1, MRPS23, NPM1, ADARB1, TMOD3, HMMR, RPS17, HSPD1, EWSR1, SRSF9, NAT10, TUBB, IARS1, RPL30, ALPI, H1-0, RPS16, PABPC1L, EBNA1BP2, RPS3, MYH14, MTDH, SNRPB, CCT3, MYL12B, RPS13, PSMA6, EEF1D, C1orf35, SLC3A2, NUSAP1, TRA2B, SNU13, RPS15A, DHX29, DDX55, YBX3, RPS8, RBFOX2, UBAP2, HNRNPU, SNRPD1, RPL13, VIM, PGK1, FLII, EIF3B, CAPZA1, PCBP1, TPI1, EDC4, SMARCA5, NCBP3, TBL2, EIF4H, RPS14, BAIAP2L1, RPL36A, SRPK1, ALPP, U2AF2, TOP1, EIF4B, HSPA8, ZFC3H1, BICC1
Column: mmc1.xlsx-Sheet1-Unnamed_1

Paper: PMC11957506
